Paper: PMC9596205
Source: Rummagene, which extracts columns of genes from supplementary tables. Genes are given as human symbols even where the study used another organism, and not in the table's order.

Column: aging-14-204291-s003.xlsx-Supplementary_Table_2-Supplementary_Table_2_Spearman_correlation_analysis_of_the_20_DNA_methylation_modification_regulators
Caption: same functional group as well as association between writers, erasers, and readers (Figure 1D, **Supplementary Table 2**)
Genes (19): ZBTB38 UNG UHRF1 TET1 MBD1 TET3 NTHL1 SMUG1 MECP2 ZBTB33 TDG UHRF2 TET2 DNMT3A MBD2 DNMT1 ZBTB4 MBD3 MBD4

Column: aging-14-204291-s003.xlsx-Supplementary_Table_2-Unnamed_1
Caption: same functional group as well as association between writers, erasers, and readers (Figure 1D, **Supplementary Table 2**)
Genes (19): UNG UHRF2 SMUG1 MBD3 MBD1 DNMT3B ZBTB33 UHRF1 TDG MBD2 NTHL1 MECP2 DNMT3A TET2 ZBTB38 ZBTB4 TET3 DNMT1 MBD4

Column: aging-14-204291-s006.xlsx-Supplementary_Table_5-Supplementary_Table_5_The_gene_sets_used_in_this_work_for_marking_each_TME_infiltration_cell_type
Caption: representative marker genes that represent different immune cells types were acquired from Charoentong’s study (**Supplementary Table 5**)
Genes (653): LONRF3 CCL1 NKG7 ERBB3 CCL4 AKNA LCK RRP12 RAB38 GPR27 ABCA1 CDC25C CCT6B CEACAM8 CDHR1 RAB27B CD52 FOSB NCF1 AKR7A3 KIR2DS2 EIF1 MMD LRRC42 ALDH3A2 RRAGD CCL5 CD19 RHOA CARD8 RDX NCAM1 CXCR6 SLC15A3 CPA3 OFD1 ITGA4 C5AR2 C2CD4A CD68 BIRC5 CD4 VCAM1 SIRPA GPR183 FRAT2 FCAR GZMA MFAP3L ADA2 CEACAM3 PTGDR2 PSAT1 KLRC1 KRT80 BST1 LAMP3 ADGRE3 IGF2 FGF2 ITGB4 LGALS1 GPR65 SP100 FCGR1A HRH1 ENTPD5 XPO6 CDC5L PTRH2 MLST8 NFATC2IP CD38 BASP1 IL12A NOS2 CDH3 IL17RC CD70 CD6 HELLS ATIC UBASH3A CCL14 FES CD3E GZMK CXCR2 TMBIM6 GAB3 GMPR AIF1 CTSG SNURF CD47 CXCR4 NRP2 SPIB CD59 METRNL FUT4 FRMD4A IVNS1ABP MSRB1 KIRREL3 UPP1 GFPT2 SIGLEC9 ATP5F1B PTGIR IRF1 BBS12 MMP15 SAMSN1 NOTCH3 CNPY4 ITGA9 HUNK KIR2DL1 EIF3M HSPA6 SYNM GATA3 DAXX CD7 CTSS IL23A AIM2 CD14 CENPF CREB5 ARHGAP25 FCRL3 DUSP6 IL32 PRDX1 PDCD6 HVCN1 CLEC4A RGS1 CD180 ZEB2 KIR2DL3 MICB FCN1 DUSP2 GATM C5orf15 CD3D CHST15 ASGR1 B3GALNT1 DPP4 STEAP4 CD40 CNR2 PSMC4 PQBP1 CD109 ADAM28 SIGLEC7 KIF11 ITGAM CYTH1 ALCAM TAGAP FSTL1 MPZL1 RAB1A RPS24 IL17F MC5R CD79B PARVG CD101 EXO1 MYL6B GPR18 IL17C BTN2A2 FCRLA RNASE2 NR4A3 CAMTA1 S100A4 DPYD SELL CFP MS4A2 CASP5 NPL PROK2 IL5RA FURIN GIPR CD8A EXOC6 ADAM8 HIVEP2 IGF1 LIPA HLA-DQA1 TNFRSF1A TLR8 CXCL1 CD300LB SIT1 ACP5 FCRL2 CSF3R P2RY10 ARHGAP15 HLA-E TNIP2 SDCBP TNFAIP2 MICA ALDH1A2 GPT2 AHSA1 FCGR2A GABARAP DDX17 WNT5B FABP1 VNN2 RPS7 LILRA5 EIF4A1 HNMT CSF2RA ADRM1 DAZAP2 IFT80 CRTAM CCR9 CCR2 RGS16 FERMT3 IL2RB AKT3 MS4A1 FPR2 S100A8 HDGFL2 BTNL8 MRC1 DYNLL1 SPP1 PLEK CD36 TNFRSF6B TIGIT FFAR2 METTL21A CD209 CRYBB1 P2RX5 OSBPL1A KIR2DS5 CD33 IKZF1 APOBEC3A ABAT CHRM3 CCL18 DRC2 TREM2 CSTA CMA1 HSPB6 PDIA4 HAVCR1 DHFR RNF141 TMED2 FUCA1 LILRB5 KLRF1 HS3ST1 CFHR3 CD207 S100A12 COX7A2L CD1D PRC1 HEY1 TREML1 GREM2 CNPY3 GRB2 CTBS DUSP14 CD27 FZD2 CSF1R CSF2 MAGED1 NME8 CD151 AQP9 BLK FASLG OGT ICAM2 GRIN1 L1CAM MDH1 ICAM3 ADGRE1 HTR2B HSPA4 ALOX15 ATP5MG PORCN MAN1B1 CSTB DOC2B COL5A3 FGF18 CYP27B1 GNG7 C1orf54 MICAL3 CD22 EGR3 INPP5F IL17RE LAMP2 S100A9 CSE1L MARCO BCL11B GASK1B CLEC5A IL4R DLL4 UBD RNASE3 IRAG2 DBNL CLEC7A CRTC3 CCR7 KIR3DL1 FZR1 ILDR1 AMPD2 CLEC17A ATP6V1A CHST12 GBP3 SH3KBP1 CYP27A1 GNAI1 PLAU DACH1 CCNA1 CCL23 CLEC10A CSRP2 CLEC1A PDCD1 C1GALT1C1 GPR25 PHLDA1 NCR2 KNTC1 ST3GAL6 ANKRD22 EMP3 EMP1 NUCB2 P2RY14 FCGR3A CLIC3 RUBCN ST8SIA4 IL21R CD2 RYR1 RPS9 CFL1 HIGD1A KIR3DL2 CCDC88A COL4A4 TYRO3 PLA2G4A CD86 UPK3A B3GAT1 MAK IL17RA LRRC32 FABP5 ASGR2 ANXA5 MBP CD37 ELMOD3 NCR1 CRTC2 CAPG TACSTD2 FOSL1 FST KIR2DS4 CEBPA DEPDC5 CNR1 FTL CDA CXCR1 FOXP3 RCSD1 TEX264 KLRG1 SEC14L1 PILRA CCNB1 TRAF1 IL10RB NRP1 SIGLEC10 KANK2 MS4A6A THUMPD2 TRAT1 PDPN SLC6A4 TCL1A MAPK7 ASB2 HLA-DOB IL17A HDC ABTB1 ABCD1 CCL21 DCAF12 BIRC3 PTGER2 CLEC9A SELE FBXO30 GNLY CETN3 FCRL5 RNF125 CTSZ HAL CD200 STAB1 CD53 RAET1E SELP NIBAN3 CCL3L1 THBD MMP12 FCGR2C FADD STAC ATP6V1B2 CAPZA1 HOXA1 COL23A1 FCGR2B GATA2 GEMIN6 GPX1 CSNK2A2 BCL2 ATP5F1A CCL26 CD302 SLAMF9 CTSD GLS2 TNFRSF10C PIK3IP1 RTKN2 BCL2L1 SLC7A7 KLHL21 CSF1 TNFRSF17 ADAMTS3 FCRL1 CREB1 CD3G CCL20 CD48 FPR1 DLEU7 PELO KIR2DL2 DAPK2 PSAP KRT23 EVI5 ALDH9A1 LST1 KLHL7 DAPK1 C1QB GSTA4 HSD11B1 IL3RA PDE4B IARS1 PNOC HK3 TRAF3IP2 HLA-DQA2 IDH3A TNFSF14 ACADM DYRK2 ITIH2 ACTR3 AMT FUT5 SERTAD2 RETREG1 LRP1 CDH2 GPRC5C ENG TREM1 DGKH RALB IGSF6 LGMN GPSM3 MOCOS MINPP1 AHCYL2 LDB3 PTGS2 MGAM PRSS23 LAMC1 TOGARAM2 CD300LF TIMM13 CD72 AHCYL1 F12 LMNB1 ZCCHC2 ENC1 HDAC9 ARL1 CDK5 CD96 IL18BP ISM2 ITK ESCO2 SIGLEC5 SKAP1 LAIR2 INKA2 ADAMTS12 CD83 TXNIP BACH2 CYRIA PNPLA6 ITGAL NAA16 SPCS3 TREML4 CR2 CD69 BCL6 SH2D6 DAB2 PKD2L2 PDE6C CLEC4C C2CD4B CCL3L3 SMCO4 C1QC PDCD1LG2 CCL13 FN1 CALD1 TMPRSS3 KRT86 DNAJC12 C1orf162 CTPS1 SLA TBX21 CLTB CYBB LCORL MMP25 DDX55 RPL37A STAP1 ACTG1 BST2 HS2ST1 VNN1 GZMH GPR137B MPL CD84 BTN3A2 LTC4S SLC18A2 TSLP ABCB1 CDC7 F11R RBMS3 RETNLB RAE1 YBX2 ZAP70 PHRF1 SIGLEC8 KDM4C IL26 ANK1 CDK5R1 CA2 IGFBP5 SAV1 MNDA SRA1 B3GALT2 PTGES2 CPM CREB3L4 NUF2 SLC25A37 KIR2DS1 AXL MARCKSL1 ITGA2B ETS1 CLIC2 BRIP1 CBX6 DLC1 SLC35B3 DAB1
